Paper: PMC3240636
Gene lists read by software from the paper's tables and supplementary files (Rummagene). Names were converted to human gene symbols, whatever the organism studied; row order is not kept.

Column: pone.0029111.s001.docx-0-Gene
Caption: machine. Primers were synthesized by Integrated DNA Technologies and the sequences are listed in **Table S1**  Primer sequences of genes examined in this study. Abbreviations: ABCA1, ATP-binding cassette transporter 1, ABCG8, ATP-binding cassette sub-family G member 8, ApoA-I, apolipoproteinA-I, ApoA-IV, apolipoproteinA-IV, DGAT2, diglyceride acyltransferase 2, HMGR, HMG-CoA reductase, LDLR, low density lipoprotein receptor, LXR, liver x receptor, MGAT2, monoacylglycerol acyltransferase 2, MTTP, microsomal triglyceride transfer protein, NPC1L1, Neimann-Pick C1 like 1, SERBP1c and 2, and sterol regulatory element binding protein 1c and 2.(DOCX)  Click here for additional data file
Genes (8): ABCG8, MTTP, NPC1L1, SREBF2, DGAT2, ABCA1, LDLR, MGAT2
